Source: Rummagene, which extracts columns of genes from supplementary tables. Genes are given as human symbols even where the study used another organism, and not in the table's order.

Genes (17): ANKRD1 CDKN1A CENPF COL1A2 CXCL14 GNG11 H4C3 INHBA KRT18 KRT19 KRT8 MYLK NPPB PTTG1 S100A6 SERPINE2 SPARC
Column: 42003_2024_Article_6419.nxml-Table_1-Top_10_DEGs_ave_log2FC

Genes (20): CCDC146 FTL H1-5 HMGA1 HMGB2 HNRNPA1 HOPX IGFBP3 INHBA KRT8 MT2A MYL7 PCP4 PRSS35 PTX3 S100A6 SERPINE1 SERPINE2 TFPI2 UBE2S
Column: 42003_2024_Article_6419.nxml-Table_1-Unnamed_2

Genes (19): ACAT2 BAMBI CCDC80 COL1A2 EDN1 FTL H1-3 H2AZ1 HOPX IGFBP3 KRT18 KRT19 LOX LUM MEST PTMA SERPINE1 THBS1 TOP2A
Column: 42003_2024_Article_6419.nxml-Table_1-Unnamed_3

Genes (20): ACTA2 ANKRD1 CKS1B CKS2 CTHRC1 DEK DLK1 FN1 FSTL1 FTL HOPX INHBA KRT18 LUM MDK MT2A OGFRL1 OST4 PRAC1 SERPINE2
Column: 42003_2024_Article_6419.nxml-Table_1-Unnamed_4

Genes (20): ANKRD1 APCDD1 CCDC80 CLSPN COL3A1 CSRP2 FDPS FSTL1 FTL IGFBP3 KRT8 MDK MT1E MYL9 PCOLCE SPARC TAGLN TFPI2 TUBA1B UBE2C
Column: 42003_2024_Article_6419.nxml-Table_1-Unnamed_5

Genes (20): ANXA2 APCDD1 BAMBI CCN2 CCNB1 COL4A1 COL6A1 DLK1 FLT1 FTL H1-1 HMGB1 KRT19 PHLDA2 SELENOM SERF2 SULF1 TFPI2 TKT TMEM88
Column: 42003_2024_Article_6419.nxml-Table_1-Unnamed_6

Genes (18): ATAD2 BAMBI COL5A1 CRABP2 FST GBP2 IGFBP3 MDK MT1E NPY OST4 PHLDA2 PLAT SELENOM TCEAL4 TUBB4B UBE2S UCP2
Column: 42003_2024_Article_6419.nxml-Table_1-Unnamed_7

Genes (21): ACAT2 APCDD1 CAV1 CCN2 CDKN3 CTHRC1 EZR FHL1 FSTL1 GSTP1 H2AZ1 HSPB6 IFITM2 LUM MFAP4 MKI67 NPNT OLR1 OST4 SERF2 TIMP3
Column: 42003_2024_Article_6419.nxml-Table_1-Unnamed_8

Genes (19): ASPM BAMBI CCDC80 CEBPD COL11A1 COL14A1 HMGA1 HMGB2 IGFBP5 MFAP4 PCP4 PRSS35 SERPINE1 SLC3A2 SPARC STMN1 SULF1 TBX3 TIMP1
Column: 42003_2024_Article_6419.nxml-Table_1-Unnamed_9

Genes (22): BAMBI CAV1 COL1A1 COL3A1 COL4A1 CTHRC1 FN1 GAPDH GLRX HHIP HMGN2 HOPX IGFBP3 NASP NPM1 PDPN PRSS35 RPS10 RTN4 S100A13 TGM2 TPX2
Column: 42003_2024_Article_6419.nxml-Table_1-Unnamed_10

Genes (9): ACTA2 COL1A1 COL3A1 DCN GAPDH NANOG PDGFRA POSTN VIM
Column: 42003_2024_6419_MOESM1_ESM.pdf-1-Target_Genes

Genes (9): ACTA2 COL1A1 COL3A1 DCN NANOG NOVA2 PDGFRA POSTN VIM
Column: 42003_2024_6419_MOESM9_ESM.xlsx-Stastical_test-Results_of_stastical_test_by_SPSS

Paper: PMC11189496
